Paper: PMC8443274
Source: Rummagene, which extracts columns of genes from supplementary tables. Genes are given as human symbols even where the study used another organism, and not in the table's order.

Column: mmc2.xlsx-Mesenchymal_marker_panel-Table_S1_Mass_Cytometry_analysis_of_KPC_PDA_tumors_ex_vivo_-_mesenchymal_stromal_panel_related_to_Figure_1
Caption: an MC antibody panel, emphasizing mesenchymal cell surface markers, for subsequent purification and characterization (**Table S1**)  Table S1. Sample barcodes and mesenchymal marker panel, related to Figure 1
Genes (28): NT5E, CD63, MCAM, CD44, ITGA5, PECAM1, ITGA2, CD80, DES, CD74, CD86, CD14, CD34, PDGFRA, CD38, ITGB3, ICAM1, PTPRC, PLAUR, PDGFRB, ITGB1, CD81, ITGA6, PDPN, VIM, VCAM1, CD24, ITGAV

Column: mmc7.xlsx-IPA_cotransp_d10_upstream_Fig6-Unnamed_0
Caption: See also Figure S7 and **Table S6**  Table S6. CRISPR-Cas-9 guides and IPA results, related to Figure 6
Genes (23): USP22, TP63, QKI, TRIM24, STAT1, IL33, NCSTN, PIK3CG, STAT6, RHO, BNIP3L, CCN2, GATA2, ATF4, STEAP3, IFNG, SPI1, SSB, IL10RA, ZBTB16, FOXO3, CTNNB1, IL6

Column: mmc4.xlsx-IPA_of_KPC_CAF_upstream_Fig3-Table_S3_Isolation_and_analysis_of_CD105pos_and_CD105neg_CAFs_related_to_Figure_3
Caption: demonstrating that these CAF populations are preserved in human disease (Figures 3A and 3B; **Table S3**)  Table S3. Markers for CAF isolation, DEseq analysis, IPA results, and details of human FFPE, related to Figure 3
Genes (75): INHA, PTPRE, EGFR, IFNAR1, ALOX15, CISH, PGR, ADAMTS18, MAPK3, CEBPB, PLK4, KRT17, MAPK1, DIO3, REST, DUSP5, TLR3, MGP, C3AR1, TERF2IP, ISL1, SOX2, SMARCA2, LHX1, TP53, FAS, MYRF, TLR9, EBF2, SMAD3, LTBR, DIO2, FOXP3, CEBPE, OGT, TLR4, IKBKB, DMP1, HNF4A, IL6, DMD, HIF1A, KCNK9, BDNF, STING1, C5AR1, NFAT5, IL17A, CASP1, TRAF3IP2, GATA6, IL10, CRKL, RUNX1, TLR2, TNF, IL18, HOXA10, FGF8, EED, CUL3, KMT2D, SMARCA4, TP73, JAK2, NODAL, VEGFA, MRTFB, ERF, CDKN1A, TET2, PTPRJ, RHO, PLK2, EBF1

Column: mmc3.xlsx-T_cell_marker_panel-Table_S2_Mass_Cytometry_KPC_PDA_tumors_ex_vivo_-_MNB_and_T_cell_panels_barcoding_related_to_Figure_2
Caption: All major immune subsets were identified and quantified (Figures S2A–S2H; **Table S2**)  Table S2. Sample barcodes, MNB and T cell marker panel, immune cell-type annotation, stromal cell subset apoptosis rate, and correlation analysis, related to Figure 2
Genes (27): GZMB, CD101, IL7R, CD69, EOMES, CD4, SELL, CTLA4, TNFRSF4, FOXP3, CD44, CXCR3, CD38, ENTPD1, GATA3, TIGIT, CD27, KLRG1, LAG3, HAVCR2, PTPRC, ITGAE, SLAMF1, TNFRSF18, TBX21, ICOS, HNF1A
